Gene lists read by software from the paper's tables and supplementary files (Rummagene). Names were converted to human gene symbols, whatever the organism studied; row order is not kept.

Genes (11): TGFB1, COL18A1, PLG, IGFBP3, MMP3, MMP2, KDR, ESR1, MMP1, BCL2, MMP9
Column: main.nxml-Table_3-HUB_GENES

Paper: PMC12197889
